Paper: PMC10873343
Source: Rummagene, which extracts columns of genes from supplementary tables. Genes are given as human symbols even where the study used another organism, and not in the table's order.

Column: 41419_2024_6489_MOESM2_ESM.xlsx-Table_S3-GO0005739
Genes (1314): AADAT AAMP AARS2 AASS ABAT ABCB10 ABCB6 ABCB7 ABCB8 ABCD1 ABCE1 ABCG2 ABHD10 ABHD6 ABL1 ACAA2 ACACB ACAD10 ACAD11 ACAD8 ACAD9 ACADL ACADM ACADS ACADSB ACADVL ACAT1 ACO2 ACOT11 ACOT13 ACOT2 ACOT9 ACP6 ACSF2 ACSF3 ACSL1 ACSL3 ACSL4 ACSL5 ACSL6 ACSM1 ACSM2A ACSM2B ACSM3 ACSM4 ACSM5 ACSM6 ACSS1 ACSS2 ACSS3 ADAP2 ADCK1 ADHFE1 ADORA2A ADPRS AFG1L AFG3L2 AGK AGMAT AGPAT4 AGPAT5 AGXT2 AHCYL1 AIFM1 AIFM2 AIFM3 AIP AK2 AK3 AK4 AKAP1 AKAP10 AKR1B15 AKT1 AKT2 AKT3 ALAS1 ALAS2 ALDH18A1 ALDH1B1 ALDH1L2 ALDH2 ALDH4A1 ALDH5A1 ALDH6A1 ALDH7A1 ALKBH1 ALKBH7 ALPL AMBP AMBRA1 AMT ANTKMT ANXA6 AP3B1 APOO APOOL AQP8 ARG1 ARG2 ARHGAP11B ARL2 ARL2BP ARL6IP5 ARMC1 ARMC12 ARMCX1 ARMCX2 ARMCX3 ARMCX6 ARRB2 ASPNAT ASS1 ATAD1 ATAD3A ATAD3B ATCAY ATF2 ATG13 ATG14 ATG3 ATG4D ATG5 ATG9A ATP23 ATP2A1 ATP5F1A ATP5F1B ATP5F1C ATP5F1D ATP5F1E ATP5IF1 ATP5MC1 ATP5MC2 ATP5MC3 ATP5ME ATP5MF ATP5MG ATP5MGL ATP5MJ ATP5MK ATP5PB ATP5PD ATP5PF ATP5PO ATPAF1 ATPAF2 ATPSCKMT ATXN3 AUH AURKA AURKAIP1 AVP BAD BAK1 BAX BBC3 BCAP31 BCAT2 BCKDHA BCKDHB BCKDK BCL2 BCL2A1 BCL2L1 BCL2L10 BCL2L11 BCL2L13 BCL2L2 BCO2 BCS1L BDH1 BECN1 BHLHA15 BID BIK BLOC1S1 BLOC1S2 BMF BNIP1 BNIP3 BNIP3L BOK BOLA3 BPHL BRI3BP BTD C10orf67 C11orf65 C15orf62 C19orf12 C1QBP C2orf69 CA5A CA5B CABS1 CALM3 CAMK2A CANX CAPN2 CARD19 CARS2 CASP8 CASQ1 CAT CBR4 CCAR2 CCDC51 CCDC90B CCN6 CCNB1 CDC25C CDC37 CDK1 CDK5RAP1 CDS2 CEBPZOS CEP89 CFAP58 CHCHD1 CHCHD10 CHCHD2 CHCHD3 CHCHD4 CHCHD5 CHCHD6 CHCHD7 CHDH CHPF CIAPIN1 CIBAR1 CIDEA CIDEB CISD1 CISD2 CISD3 CKMT1A CKMT2 CLCC1 CLIC1 CLN8 CLPB CLPP CLPX CLU CLUH CLYBL CMC1 CMC2 CMC4 CMPK2 CNP CNR1 COA1 COA3 COA4 COA5 COA6 COA7 COA8 COASY COQ10A COQ10B COQ2 COQ3 COQ4 COQ5 COQ6 COQ7 COQ8A COQ8B COQ9 COX10 COX11 COX14 COX15 COX16 COX17 COX18 COX19 COX20 COX4I1 COX4I2 COX5A COX5B COX6A1 COX6A2 COX6B1 COX6B2 COX6C COX7A1 COX7A2 COX7A2L COX7B COX7B2 COX7C COX8A COX8C COXFA4 COXFA4L2 COXFA4L3 CPOX CPS1 CPT1A CPT1B CPT1C CPT2 CRAT CRLS1 CS CSKMT CTNS CYB5A CYB5B CYB5R3 CYC1 CYCS CYP11A1 CYP11B1 CYP11B2 CYP1A1 CYP24A1 CYP27A1 CYP27B1 CYP27C1 CYP2E1 CYP2U1 CYRIB D2HGDH DAO DAP3 DARS2 DBT DCN DDHD1 DDHD2 DDX28 DECR1 DEGS1 DELE1 DGLUCY DGUOK DHFR2 DHODH DHRS13 DHRS2 DHTKD1 DHX30 DIABLO DISC1 DLAT DLD DLST DMAC1 DMAC2 DMAC2L DMGDH DMPK DNA2 DNAJA3 DNAJC11 DNAJC15 DNAJC19 DNAJC30 DNLZ DNM1L DUSP18 DUSP21 DUT EARS2 ECH1 ECHDC2 ECHDC3 ECHS1 ECI1 ECSIT EFHD1 ELAC2 ENDOG ENOSF1 EPHA4 ERAL1 ERBB4 ETFA ETFB ETFBKMT ETFDH ETHE1 ETNPPL EXD2 EXOG EYA2 FAHD1 FAM162A FARS2 FASTK FASTKD1 FASTKD2 FASTKD3 FASTKD4 FASTKD5 FATE1 FBXL4 FBXO7 FDX1 FDX2 FDXR FECH FGR FH FIS1 FKBP10 FKBP8 FLAD1 FLCN FLVCR1 FMC1 FOXO3 FOXRED1 FPGS FTMT FUNDC1 FUNDC2 FXN FZD9 GABBR1 GADD45GIP1 GARS1 GATB GATC GATD3 GATM GBA1 GCAT GCDH GCLC GCLM GCSH GDAP1 GFER GFM1 GFM2 GGCT GHITM GK GK2 GK3 GLDC GLRX2 GLRX5 GLS GLS2 GLUD1 GLUD2 GLYAT GNPAT GOLPH3 GOT2 GPAM GPAT2 GPD2 GPER1 GPS2 GPT2 GPX1 GRAMD4 GRPEL1 GRPEL2 GRSF1 GSK3A GSK3B GSR GSTK1 GSTZ1 GTPBP3 GUF1 GZMB HADH HADHA HADHB HAGH HARS1 HARS2 HAX1 HCCS HDAC6 HEBP2 HGF HIBADH HIBCH HIGD1A HIGD1B HIGD1C HIGD2A HIGD2B HINT2 HIP1R HK1 HK2 HKDC1 HMGCL HMGCS2 HMOX1 HOGA1 HRK HSD17B10 HSD17B8 HSD3B1 HSD3B2 HSH2D HSP90AA1 HSPA1A HSPA1L HSPA4 HSPA9 HSPD1 HSPE1 HTD2 HTRA2 HUWE1 HYKK IARS2 IBA57 IDH2 IDH3A IDH3B IDH3G IER3 IFI27 IFI27L2 IFI6 IFIT2 IGF1 IKBKE IMMP1L IMMP2L IMMT INF2 ISCA1 ISCA2 ISCU IVD JTB KARS1 KAT2A KDR KGD4 KIFBP KLC3 KMO KRAS L2HGDH LACTB LACTB2 LARS2 LDHAL6B LDHB LDHD LETM1 LETM2 LETMD1 LGALS3 LIAS LIG3 LIPT1 LIPT2 LMNA LOC102724023 LONP1 LPIN1 LRPPRC LRRC59 LRRK2 LYN LYRM4 LYRM7 MAIP1 MALSU1 MAOA MAOB MAP1LC3B MAPK8 MAPK8IP1 MAPT MARCHF5 MARS2 MAVS MBOAT7 MCAT MCCC1 MCCC2 MCCD1 MCEE MCL1 MCU MCUB MCUR1 MDH2 ME2 ME3 MECR MEF2A METAP1D METTL15 METTL17 METTL4 METTL8 MFF MFN1 MFN2 MGARP MGME1 MGST1 MICOS10 MICOS13 MICU1 MICU2 MICU3 MIEF1 MIEF2 MIGA1 MIGA2 MIMS2 MIPEP MIX23 MLLT11 MLXIP MLYCD MMAA MMAB MMP9 MMUT MOAP1 MPC1 MPC1L MPC2 MPG MPST MPV17 MPV17L MPV17L2 MRE11 MRM1 MRM2 MRM3 MRPL1 MRPL10 MRPL11 MRPL12 MRPL13 MRPL14 MRPL15 MRPL16 MRPL17 MRPL18 MRPL19 MRPL2 MRPL20 MRPL21 MRPL22 MRPL23 MRPL24 MRPL27 MRPL28 MRPL3 MRPL30 MRPL32 MRPL33 MRPL34 MRPL35 MRPL36 MRPL37 MRPL38 MRPL39 MRPL4 MRPL40 MRPL41 MRPL42 MRPL43 MRPL44 MRPL45 MRPL46 MRPL47 MRPL48 MRPL49 MRPL50 MRPL51 MRPL52 MRPL53 MRPL54 MRPL55 MRPL57 MRPL58 MRPL9 MRPS10 MRPS11 MRPS12 MRPS14 MRPS15 MRPS16 MRPS17 MRPS18A MRPS18B MRPS18C MRPS2 MRPS21 MRPS22 MRPS23 MRPS24 MRPS25 MRPS26 MRPS27 MRPS28 MRPS30 MRPS31 MRPS33 MRPS34 MRPS35 MRPS5 MRPS6 MRPS7 MRPS9 MRRF MRS2 MSRA MSRB2 MSS51 MSTO1 MT-ATP6 MT-ATP8 MT-CO1 MT-CO2 MT-CO3 MT-CYB MT-ND1 MT-ND2 MT-ND3 MT-ND4 MT-ND4L MT-ND5 MT-ND6 MT3 MTARC1 MTARC2 MTCH1 MTCH2 MTERF1 MTERF2 MTERF3 MTERF4 MTFMT MTFP1 MTFR1 MTFR1L MTFR2 MTG1 MTG2 MTHFD1L MTHFD2 MTHFD2L MTHFS MTIF2 MTIF3 MTLN MTO1 MTOR MTPAP MTRES1 MTRF1 MTRF1L MTRFR MTX1 MTX2 MTX3 MUL1 MYG1 MYO19 MYOC NADK2 NAGS NAIF1 NARS2 NAXD NAXE NBR1 NDUFA1 NDUFA10 NDUFA11 NDUFA12 NDUFA13 NDUFA2 NDUFA3 NDUFA5 NDUFA6 NDUFA7 NDUFA8 NDUFA9 NDUFAB1 NDUFAF1 NDUFAF2 NDUFAF3 NDUFAF4 NDUFAF5 NDUFAF6 NDUFAF7 NDUFAF8 NDUFB1 NDUFB10 NDUFB11 NDUFB2 NDUFB3 NDUFB4 NDUFB5 NDUFB6 NDUFB7 NDUFB8 NDUFB9 NDUFC1 NDUFC2 NDUFC2-KCTD14 NDUFS1 NDUFS2 NDUFS3 NDUFS4 NDUFS5 NDUFS6 NDUFS7 NDUFS8 NDUFV1 NDUFV2 NDUFV3 NEU4 NFS1 NFU1 NGRN NIPSNAP2 NLN NLRX1 NME4 NMNAT3 NMT1 NNT NOA1 NOL3 NPTX1 NR3C1 NRGN NRP1 NSUN3 NSUN4 NT5M NUBPL NUDT1 NUDT13 NUDT2 NUDT8 NUDT9 OAT OGDH OGDHL OGG1 OGT OMA1 OPA1 OPRD1 OPTN OSGEPL1 OTC OXA1L OXCT1 OXCT2 OXSM P2RX7 PABPC5 PAM16 PANK2 PARG PARK7 PARL PARP1 PARS2 PC PCCA PCCB PCK2 PDCD5 PDE12 PDE2A PDF PDHA1 PDHA2 PDHB PDHX PDK1 PDK2 PDK3 PDK4 PDP1 PDP2 PDPR PDSS1 PDSS2 PDZD8 PEMT PET100 PET117 PEX5 PGAM5 PGR PGRMC1 PGS1 PHB1 PHB2 PHYKPL PI4KB PID1 PIF1 PIGBOS1 PIN4 PINK1 PIP5KL1 PISD PITRM1 PLA2G2A PLA2G4A PLA2G4B PLA2G4C PLA2G6 PLAAT3 PLAUR PLD6 PLEC PLEKHN1 PLN PLSCR3 PMAIP1 PMPCA PMPCB PNPLA8 PNPT1 POLDIP2 POLG POLG2 POLRMT PPA2 PPARG PPARGC1A PPARGC1B PPIF PPM1K PPOX PPP1CC PPP1R15A PPP2CB PPP2R2B PPP2R3C PPP3R2 PPTC7 PRDX3 PRDX5 PRELID1 PRELID2 PRELID3A PRELID3B PRIMPOL PRKAA1 PRKCA PRKN PRODH PRODH2 PRORP PSEN1 PSEN2 PSMD10 PTCD1 PTCD2 PTCD3 PTPMT1 PTPN1 PTRH2 PUS1 PYCARD PYCR1 PYCR2 PYROXD2 PYURF QARS1 QRSL1 QTRT1 QTRT2 RAB11FIP5 RAB32 RAB38 RAB5IF RAB7A RAC2 RACK1 RAD51 RAF1 RALA RALBP1 RAP1GDS1 RARS2 RBFA RCC1L RDH13 REEP1 REXO2 RHBDD1 RHOD RHOT1 RHOT2 RIDA RMDN3 RMND1 RNASEL RNASET2 RNF122 RNF144B RNF185 RNF5 ROMO1 RPP14 RPS27A RPS3 RPS6KB1 RPUSD1 RPUSD2 RPUSD3 RPUSD4 RRM1 RRM2B RSAD1 RSAD2 RSPH9 RTL10 RTN4IP1 SAMM50 SARDH SARM1 SARS2 SCO1 SCO2 SDHA SDHAF1 SDHAF2 SDHAF3 SDHAF4 SDHB SDHC SDHD SDS SDSL SELENOO SEPTIN4 SERAC1 SESN2 SFN SFXN1 SFXN2 SFXN3 SFXN4 SFXN5 SH3GLB1 SHC1 SHMT2 SIRT3 SIRT4 SIRT5 SLC11A2 SLC22A14 SLC25A1 SLC25A10 SLC25A11 SLC25A12 SLC25A13 SLC25A14 SLC25A15 SLC25A16 SLC25A18 SLC25A19 SLC25A2 SLC25A20 SLC25A21 SLC25A22 SLC25A23 SLC25A24 SLC25A25 SLC25A26 SLC25A27 SLC25A28 SLC25A29 SLC25A3 SLC25A30 SLC25A31 SLC25A32 SLC25A33 SLC25A34 SLC25A35 SLC25A36 SLC25A37 SLC25A38 SLC25A39 SLC25A4 SLC25A40 SLC25A41 SLC25A42 SLC25A43 SLC25A44 SLC25A45 SLC25A46 SLC25A47 SLC25A48 SLC25A5 SLC25A51 SLC25A52 SLC25A53 SLC25A6 SLC27A1 SLC27A3 SLC30A2 SLC35F6 SLC39A8 SLC41A3 SLC44A1 SLC4A11 SLC8A3 SLC8B1 SLC9A1 SLC9B2 SLIRP SMCP SMDT1 SMIM20 SNCA SNN SOD1 SOD2 SORD SOX10 SPART SPATA18 SPATA19 SPATA33 SPG7 SPHK2 SPIRE1 SPNS1 SQOR SQSTM1 SRC SSBP1 STAR STARD13 STARD3 STARD7 STAT2 STING1 STMP1 STOML2 STOX1 STPG1 STX17 STYXL1 SUCLA2 SUCLG1 SUCLG2 SUOX SUPV3L1 SURF1 SYNJ2BP TACO1 TAFAZZIN TAMM41 TARS2 TBC1D21 TCAIM TCL1A TDRD7 TEFM TERT TFAM TFB1M TFB2M TFRC TGM2 THAP11 THEM4 THEM5 THG1L THOP1 TIGAR TIMM10 TIMM10B TIMM13 TIMM17A TIMM17B TIMM21 TIMM22 TIMM23 TIMM23B TIMM29 TIMM44 TIMM50 TIMM8A TIMM8B TIMM9 TIMMDC1 TK2 TMBIM6 TMEM102 TMEM11 TMEM126A TMEM126B TMEM135 TMEM14A TMEM14B TMEM14C TMEM177 TMEM186 TMEM223 TMEM242 TMEM41B TMEM65 TMEM70 TMLHE TMX2 TNFSF10 TOMM20 TOMM20L TOMM22 TOMM34 TOMM40 TOMM40L TOMM5 TOMM6 TOMM7 TOMM70 TOP1MT TOP3A TP53 TP53AIP1 TRAF3IP3 TRAK1 TRAP1 TRIAP1 TRIM14 TRIT1 TRMT10B TRMT10C TRMT5 TRMT61B TRMU TRNT1 TRPV1 TRUB2 TSFM TSPO TST TTC19 TTC5 TUFM TUG1 TUSC2 TWNK TXN2 TXNIP TXNRD2 TYMP TYMS UBA52 UBB UBC UBIAD1 UCP1 UCP2 UCP3 ULK1 UQCC1 UQCC2 UQCC3 UQCC5 UQCC6 UQCR10 UQCR11 UQCRB UQCRC1 UQCRC2 UQCRFS1 UQCRH UQCRHL UQCRQ USP30 VAMP1 VARS2 VAT1 VCP VDAC1 VDAC2 VDAC3 VPS13A VPS13C VPS35 VRK2 WARS2 WASF1 WDR93 YARS2 YME1L1 ZDHHC6 ZDHHC8 ZFYVE1 ZNF205 ZNFX1

Column: 41419_2024_6489_MOESM2_ESM.xlsx-Table_S4-Gene_Name
Genes (725): ABCC4 ACIN1 ACKR3 ACSL4 ACTB AFDN AFF4 AGGF1 AGTPBP1 AHCTF1 AHCYL1 AHNAK AHNAK2 AIDA AIF1L AKAP10 AKAP11 AKAP13 AKAP8L AKT1S1 ALDOA AMER1 ANAPC1 ANKLE2 ANKRD11 ANKRD12 ANKRD54 ANKS3 AP2M1 APRT ARFGEF1 ARGLU1 ARHGAP21 ARHGAP42 ARHGEF11 ARID1A ARID4B ARMCX3 ARMH3 ARPC5L ASH1L ASPM ASXL2 ATAD2 ATF7 ATF7IP ATG9A ATN1 ATP2B1 ATP5IF1 ATP7A ATP9B ATR ATRX ATXN2 ATXN2L AXL BACH1 BAD BAG6 BAIAP2 BASP1 BAZ2B BCL9 BCLAF1 BCOR BEGAIN BET1L BHLHE40 BICC1 BICD2 BICRAL BIN1 BLM BOD1L1 BOLA1 BOP1 BRAF BRAP BRAT1 BRD3 BRD9 BRPF1 BRSK2 BUB1 BUD13 C19orf47 C1orf226 C1orf35 CABIN1 CACTIN CAP1 CASC3 CASKIN2 CASP8AP2 CAVIN1 CBARP CBX3 CBY1 CCAR2 CCDC14 CCDC6 CCDC9 CCDC97 CDC20 CDC42EP4 CDCA3 CDH12 CDK1 CDK12 CDK13 CENPC CEP131 CEP170 CEP55 CEP68 CERS2 CETN2 CHAMP1 CHD1 CHD2 CHD3 CHD4 CHD8 CHEK1 CHERP CIC CLASRP CLIP2 CLSPN CMTR1 CNOT12 COG1 CPSF6 CTPS1 CTTN CTTNBP2NL CUL4B CWF19L2 DAGLB DAP DBF4 DCP1A DDX17 DDX18 DDX20 DENND4A DENND5A DENND5B DGKK DHX9 DIDO1 DIP2B DLG1 DNAJC21 DNMBP DOCK7 DOT1L DPF2 DPYSL2 DSN1 DSP DTD1 DTX3L DUT DYNC1I2 E2F7 E2F8 EFTUD2 EGFR EHBP1 EHMT1 EHMT2 EIF2AK1 EIF2AK2 EIF3F EIF4EBP1 EIF4ENIF1 EIF4G1 EIF5B EML3 EMSY EPB41L1 EPB41L2 EPN1 ERC1 ERCC6L ESF1 ESS2 ESYT2 ETS1 EXO1 EXOC4 EXOSC9 EXPH5 FAM120A FAM193A FAM53C FHOD1 FOS FOSL1 FOXC2 FOXK1 FOXN1 FPGS FTH1 FTSJ3 FXR2 FYCO1 FZR1 GAPVD1 GATAD2B GBF1 GIGYF2 GLCCI1 GLE1 GLIS2 GMIP GNL1 GOLGA4 GPATCH8 GRK6 GSS GTF2I GTF3C1 H1-0 H1-5 HASPIN HBP1 HCFC1 HDAC1 HDGFL2 HECTD2 HIRIP3 HIVEP3 HMGA1 HMGN4 HNRNPA0 HNRNPA1 HNRNPA3 HNRNPC HNRNPUL2 HOXC11 HP1BP3 HSD17B10 HSD17B4 HSP90AA1 HSPB1 HSPB8 HTATSF1 HTT HUWE1 IBTK INCENP INF2 INTS1 IP6K1 IRF2BP1 IRF2BPL IRS2 IRX5 ITPR3 ITPRID2 IVNS1ABP IWS1 JAZF1 JMJD1C JUN JUNB JUP KANK2 KAT6A KAT7 KATNA1 KCTD1 KDM2B KDM5B KDM5C KGD4 KHSRP KIAA0753 KIF27 KIZ KLHDC4 KLHL22 KMT2A KMT2D KNL1 KRI1 KTN1 LAMTOR1 LARP1 LIFR LIG1 LIMCH1 LIMD1 LIN52 LMNA LMNB1 LMO7 LMTK2 LPIN2 LRCH1 LRCH4 LRRFIP1 LRWD1 LYSMD2 MACF1 MACROH2A1 MADD MAP1A MAP1S MAP2K2 MAP3K1 MAP3K11 MAP3K2 MAP3K20 MAP4 MAP4K4 MAPK7 MAPT MARCKS MBD1 MCF2L MCL1 MCM3 MCM3AP MCM4 MDC1 MDN1 MED1 MED16 MEF2D MEPCE METTL3 MFF MGA MIDEAS MIER1 MINK1 MISP MKI67 MLLT3 MON1B MPRIP MPZL1 MRTFA MSL1 MTCL1 MTOR MYBBP1A MYOF MYPN NAF1 NAP1L4 NASP NAV2 NBEAL2 NCBP1 NCBP3 NCKAP5L NCOA5 NCOR1 NCOR2 NDUFB4 NEDD4L NEK9 NELFA NF1 NFAT5 NFATC2IP NFIB NFIC NFIL3 NFRKB NIPBL NKTR NOC2L NOL8 NOL9 NOLC1 NOM1 NPAT NPHP4 NPM3 NR2C2 NRDC NSD3 NUCKS1 NUCLEOLIN NUFIP2 NUMA1 NUP153 NUP188 NUP205 NUP214 NUP35 NUP58 NUP88 NUP93 NUP98 NUSAP1 ORC1 OSBPL8 OSTF1 OTUD4 OXCT1 OXSR1 PAK2 PAK4 PALB2 PALLD PALM PAPOLA PAPOLG PARD3 PARD3B PBXIP1 PCBP2 PCDH7 PCF11 PCM1 PCYT1A PDCD2L PDE8B PDS5B PDZD8 PGM3 PHACTR2 PHACTR4 PHF1 PHF2 PHIP PHLDA2 PHLDB1 PHLDB2 PKN2 PKP2 PKP3 PKP4 PLAGL1 PLCL2 PLEC PLEKHA5 PLEKHF1 PLEKHG3 PNN PNPLA6 POGZ POLD3 POLDIP2 POLE4 POLR1A POLR2A POLR2M POLR3C POM121C PPFIA1 PPFIBP1 PPHLN1 PPIP5K2 PPP1R11 PPP1R12A PPP1R15A PPP1R18 PPP1R7 PPP1R9A PPP4R3B PPP6R3 PRDM2 PRDM4 PRKCH PRKRA PROSER3 PRP4K PRR12 PRR14L PRRC2C PSIP1 PSMC3 PTMA PTPN12 PURB PWP2 QSER1 RABL6 RACK1 RAF1 RAI14 RALBP1 RANBP2 RAPGEF1 RAPGEF6 RB1 RBBP6 RBM12B RBM14 RBM15 RBM39 RBMX2 RECQL4 RFX3 RHOV RICTOR RING1 RNF167 RNH1 RPAP1 RPL18 RPL4 RPL5 RPP25 RPRD2 RPS6KA4 RPS6KC1 RRP15 RRP1B RSF1 SAAL1 SAFB SAFB2 SART1 SAXO6 SCAND1 SCN2A SCRIB SDE2 SEC13 SEC16A SETD1A SETD1B SETD2 SETD5 SETX SF3B1 SF3B2 SFSWAP SH2D3A SH3BP5L SH3D19 SH3PXD2A SHCBP1 SHROOM3 SHTN1 SIPA1L1 SIPA1L3 SIRT1 SIRT6 SKP2 SLAIN2 SLC12A4 SLC25A11 SLC26A6 SLC38A1 SLC3A2 SLC43A3 SLC4A2 SLX4 SMAD5 SMARCA2 SMARCC1 SMC1A SMC5 SMG1 SNAPC5 SND1 SNTB2 SNX14 SNX17 SNX29 SON SORBS3 SOS1 SOWAHC SP110 SPATA31D4 SPECC1 SPEN SPINDOC SPOP SPTAN1 SPTBN1 SRC SRCAP SRP72 SRPRB SRRM1 SRRM2 SRSF1 SRSF5 SRSF6 SSH1 STAMBPL1 STIP1 STK26 STOM SVIL SYAP1 SYMPK SYNM SYNPO SYNRG SZRD1 TACC1 TAF3 TALDO1 TAOK1 TARDBP TASOR TBC1D10A TBC1D15 TBC1D2B TBC1D4 TBL1XR1 TBX3 TCOF1 TCP11L1 TDRD3 TERF2IP TEX2 TFE3 TGIF2 THOC2 THOC5 THRAP3 THUMPD3 TJP1 TK1 TLE1 TLE3 TLE4 TLK1 TLN1 TMEM131 TMEM201 TMF1 TMPO TNRC18 TNS1 TNS2 TOP1 TOP2B TOPORS TOR1AIP1 TOR4A TOX4 TP53BP1 TPR TRA2B TRAF7 TRIM28 TRIM29 TRIM41 TRPS1 TRRAP TSC22D4 TTC7B TTLL12 TXLNG U2SURP UBAP2L UBE2E2 UBE4B UBQLN1 UHRF1 ULK1 UPF1 URI1 USP20 USP24 USP32 USP36 USP54 USP7 VAMP2 VCL VIM VPS13B VPS53 WASF2 WASHC4 WDHD1 WDR24 WDR44 WEE1 WNK1 WRNIP1 WWOX XRN2 YAP1 YBX3 YEATS2 YJU2B YWHAZ ZBTB21 ZBTB33 ZBTB4 ZBTB8A ZC3H11A ZC3H13 ZC3H18 ZC3HAV1 ZC3HC1 ZCCHC8 ZDHHC5 ZDHHC8 ZFC3H1 ZFHX3 ZFP36L2 ZMYM2 ZMYM4 ZNF106 ZNF174 ZNF217 ZNF263 ZNF318 ZNF33A ZNF579 ZNF592 ZNF609 ZNF638 ZNF652 ZNF816 ZRANB2 ZSCAN5A

Column: 41419_2024_6489_MOESM2_ESM.xlsx-Table_S4-Gene_Name_1
Genes (142): ACIN1 ACSL3 ACSL4 ADAR AFF4 AGPS APBB2 ARFGEF2 ARHGEF16 ARK2N ATF7IP BCR CDC27 CDK12 CHAMP1 CMIP CNOT12 COBL CTNNA1 DIDO1 DPYSL2 EGFR EIF2A EPN1 EPPK1 EPS8 ERAL1 FBXW9 FLNB FOSL2 GAPDH GNL1 GPHN GPS1 GSK3B H1-5 HDAC7 HERC2 HMGA1 HNRNPA1 HTATSF1 ILF3 IRF2BP1 IRS2 IVNS1ABP JUN JUND KAT7 KDM6A KMT2B KMT2D LARP7 LIMA1 MAP1A MAP1B MAP1S MAPT MAVS MCM6 MDC1 MIDEAS MISP MPDZ MRTFA MSH6 MYC MYO9B NAV2 NDRG1 NFATC2IP NOB1 NUMB NUP153 NUP35 NUP50 NUP98 PABPN1 PARVA PCM1 PFAS PGM1 PHF12 PKN3 POLR1G PPP1R10 PPP1R15A PPP1R7 PRKACB PRPF31 PRPF40B PTGES3 RAB3IL1 RABGAP1 RANBP2 RBM14 RETREG3 RICTOR RIPOR1 RPLP2 RPP30 RRP1B RSBN1L SAFB SEPTIN9 SERBP1 SETD2 SF1 SF3B1 SF3B2 SMARCC2 SND1 SRRM1 SRRM2 SRSF9 STMN1 SUGP1 SYNM SYNPO TACC3 TCOF1 TEX2 THRAP3 TLE4 TP53BP1 TPD52L2 TRAF7 TRIM33 TRIM47 TRIP10 TWF1 UBQLN1 UBR5 USP14 WDR62 ZBTB21 ZC3H18 ZC3HC1 ZFC3H1 ZFR ZNF106 ZNF574 ZNF598

Column: 41419_2024_6489_MOESM2_ESM.xlsx-Table_S5-gene_id
Genes (1684): AADAT ABCA1 ABCA13 ABCB10 ABCC10 ABCC2 ABCC5 ABHD15 ABHD17C ABHD6 ABL2 ABLIM3 ABO ABTB1 ACBD3 ACCS ACER2 ACOT1 ACOT11 ACSF2 ACSS2 ACTC1 ACTL8 ACTN3 ACTR3B ADAMTS14 ADAMTS3 ADAMTS6 ADAMTS8 ADAMTSL4 ADAT1 ADCK1 ADCY10 ADD3 ADGRB2 ADGRE2 ADGRG2 ADGRG3 ADI1 ADM ADM2 ADNP2 ADPRHL1 ADRA2C ADRB2 ADSL AEN AFAP1L1 AGMAT AHR AIRE AJUBA AKAP12 AKAP17A AKAP5 AKAP7 AKAP8L AKIRIN2 ALDH5A1 ALDOC ALG14 ALG6 ALOX5 ALOXE3 ALPK2 AMH AMN AMN1 AMPD3 AMZ1 ANG ANGPTL4 ANKEF1 ANKMY1 ANKRD1 ANKRD24 ANKRD26 ANKRD29 ANKRD36C ANKRD37 ANO2 ANO7 ANPEP ANTXR2 ANXA1 ANXA8 ANXA8L1 AP1M2 APOE APOLD1 ARC AREG ARFGAP1 ARFGAP3 ARFGEF3 ARG2 ARHGAP26 ARHGAP30 ARHGAP4 ARHGAP42 ARHGAP5 ARHGAP6 ARHGEF25 ARHGEF33 ARHGEF6 ARHGEF9 ARID2 ARID3A ARID3B ARID5A ARID5B ARL5B ARLN ARMC6 ARMCX2 ARNT2 ARPIN ARRDC4 ARVCF ASAP3 ASGR1 ASIC1 ASMTL ASPG ASZ1 ATF3 ATG2A ATG2B ATOH8 ATOSB ATP2A1 ATP2B4 ATP6V0A4 ATP6V0E2 ATP6V1C2 ATP8A1 ATP8B4 ATXN1 AVEN AXIN2 AZIN2 B3GLCT B3GNT3 B3GNT4 B3GNT5 B3GNT7 B4GALNT4 BACH1 BAG3 BAIAP3 BARX1 BCL10 BCORL1 BDKRB2 BEND6 BEST1 BHLHE40 BIRC7 BMF BMP5 BNIP3 BNIP3L BORA BRCA2 BRCC3 BRD2 BRICD5 BRIP1 BRSK1 BSND BTBD6 BTG1 BTG2 BTN2A2 C11orf68 C11orf86 C11orf91 C11orf96 C14orf180 C16orf54 C17orf100 C17orf67 C1QL4 C1QTNF12 C1QTNF3 C1orf116 C1orf21 C21orf58 C2CD4A C2CD4C C2CD5 C2orf72 C2orf76 C3orf18 C5 C9 CA11 CA12 CA14 CA5B CA9 CAB39 CABLES1 CACNA1D CACNA1G CACNA1H CACNB2 CADM1 CADM4 CAMK2N1 CAMLG CAPN12 CAPN5 CAPRIN2 CARD14 CARD16 CARD19 CARD8 CARF CARMIL2 CARNS1 CASD1 CASKIN1 CASP14 CASP4 CASZ1 CATSPER1 CATSPER2 CBY3 CC2D2A CCDC107 CCDC126 CCDC138 CCDC169 CCDC171 CCDC18 CCDC180 CCDC28A CCDC3 CCDC33 CCDC88B CCDC9B CCN1 CCNG2 CCNP CCSAP CD200R1 CD226 CD274 CD38 CD74 CDCP1 CDH1 CDH15 CDH4 CDH5 CDK18 CDKL1 CDKN1A CDKN1C CDKN2D CDR2 CEACAM1 CEL CELA2A CEMIP CEND1 CENPS-CORT CEP162 CEP70 CEP85L CERS4 CFAP157 CFAP184 CFAP251 CFAP43 CFAP44 CFAP45 CFAP52 CFAP96 CGA CGN CHAC2 CHAD CHDH CHIC2 CHST13 CHST6 CKMT1B CKS2 CLCN4 CLCNKA CLDN12 CLDN15 CLDN4 CLDN9 CLEC2B CLIC3 CLIP2 CLK1 CLK3 CLN6 CMKLR2 CNTFR CNTNAP3 COL11A2 COL13A1 COL20A1 COL2A1 COL4A6 COL6A2 COL9A2 COQ10B COX6B2 COXFA4L2 CPA3 CPAMD8 CPEB4 CPLANE1 CPM CPPED1 CPT1C CRABP2 CRAT CREB5 CREBRF CRELD1 CRISPLD1 CRKL CROT CRPPA CRTC1 CRY2 CRYAB CRYBG2 CRYM CSDC2 CSF1R CSRNP1 CT83 CTSK CTSV CXCL8 CXCR4 CYB5R5 CYLD CYP11A1 CYP1A1 CYP1B1 CYP2D6 CYTH4 DACT3 DAG1 DAPK2 DAPK3 DARS2 DBNDD1 DBP DCDC1 DCLK1 DCST1 DCUN1D3 DDIT3 DDR2 DEDD2 DENND2B DENND2C DEPDC5 DEPP1 DEPTOR DERL3 DES DFFB DGAT2 DHCR24 DHDH DHRS9 DIAPH2 DIO3 DIPK1A DIS3L DISC1 DLG4 DLGAP1 DLK2 DLL4 DLX1 DMBT1 DNAAF10 DNAAF3 DNAH11 DNAJA4 DNAJB1 DNAJB4 DNAJB5 DNAJB9 DNM1 DOCK4 DOCK5 DOCK6 DOCK8 DOK3 DOP1A DOP1B DPF3 DRC8 DRICH1 DSCC1 DTWD2 DTX3L DUSP1 DUSP10 DUSP4 DUSP5 DUSP6 DYRK2 DYRK3 E2F5 ECM2 EDN2 EEF1AKMT1 EFEMP2 EFNA3 EFNB2 EGLN3 EGR1 EGR2 EGR3 EGR4 EHD4 EIF2AK3 EIF3C EIF4E3 ELAC1 ELK3 ELL ELL2 EMC6 EME2 EMILIN1 EML5 EMP1 ENO2 ENOX2 ENPP7 ENTPD2 ENTPD7 EOGT EPB41L1 EPHA5 EPHA8 EPHB2 EPM2A EPOR ERAP2 ERBB3 ERFE ERFL ERICH6B ERO1A ERRFI1 ERVW-1 ETNK2 ETNPPL ETS1 ETV3 ETV4 ETV5 EVC EVI2B EVI5L F11R F12 F2R F2RL1 FA2H FAABTP FADS2 FAIM FAM107B FAM110A FAM110C FAM111A FAM124A FAM131C FAM13A FAM162A FAM167A FAM171A2 FAM171B FAM174A FAM174B FAM209A FAM43A FAM53C FAM78A FAM78B FAM89A FAM9B FBLIM1 FBXO2 FBXO27 FBXO32 FBXO33 FBXO36 FBXO43 FBXO44 FBXW10 FCHO1 FCHSD1 FCMR FECH FEM1C FERMT1 FERMT3 FERRY3 FGD1 FGFR1 FGFR4 FHIP1A FHL1 FICD FLNC FLRT3 FN1 FNDC11 FOLR2 FOSB FOSL1 FOXD1 FOXD2 FOXE1 FOXL1 FOXL2NB FOXN1 FOXO6 FOXRED2 FRMD4A FRMD4B FRMD5 FRMD6 FUS FUT1 FUT3 FZD3 FZD4 FZD6 FZD7 FZD9 GABPB2 GABRA1 GADD45A GAL3ST1 GALNT12 GALNT3 GALNT7 GARIN1A GAS2L3 GAS7 GATA6 GBE1 GBP3 GBX2 GCM1 GCNT2 GCNT7 GCOM1 GDF15 GDPD1 GDPD5 GEM GFPT1 GFPT2 GIPR GJA1 GJA3 GJC1 GKAP1 GLI2 GLIPR1 GLP2R GLRX GLTPD2 GNG4 GNL3L GPC2 GPCPD1 GPLD1 GPM6B GPR146 GPR155 GPR158 GPR160 GPR3 GPR87 GPRC5A GPRC5B GPRC5D GRAMD1B GRB7 GRIN1 GRIN3B GRK1 GRK3 GRK5 GRM4 GSDMB GSG1L GSTO2 GTPBP1 GUCY1A2 H1-0 H1-10 H1-2 H1-4 H2AC25 H2AC8 H2AJ H2BC11 H2BC18 H2BC21 H2BC26 H2BC5 H2BC7 H2BC8 H3C10 H3C13 H3C6 H3C8 H4C15 HAP1 HAPLN2 HAPSTR1 HBA2 HBEGF HBP1 HCAR2 HDAC9 HEATR3 HEATR5A HEBP2 HECA HECW1 HELZ2 HENMT1 HERPUD1 HES7 HEXIM1 HGH1 HGSNAT HIC1 HIC2 HIF1A HILPDA HJURP HK2 HLA-DMA HLA-DMB HLA-E HMGA2 HPCAL4 HPD HPX HRCT1 HRH1 HS6ST2 HSD11B1L HSD17B13 HSD17B14 HSPA1A HSPA1B HSPA1L HSPA2 HSPA5 HSPA6 HSPB1 HSPH1 ICAM5 IER3 IER5 IFFO2 IFITM1 IFITM10 IFNE IGF2BP2 IGFBP1 IGFBP3 IGFBP6 IGFL4 IGSF8 IKBKE IL11 IL17RB IL17RE IL1R1 IL24 IL2RB IL2RG IL7R INAVA ING1 INHBA INHBB INPP5D INSIG2 INSL3 INTS3 INTS9 IPMK IQCN ISG15 ISG20 ISM2 ITGA2 ITGA2B ITGA3 ITGA5 ITGAM ITGB2 ITGB4 ITPRIP JAG1 JAK3 JAKMIP3 JDP2 JMJD4 JMJD6 JMJD8 JUN JUND KANK3 KAT14 KCND1 KCNH3 KCNH5 KCNJ12 KCNK12 KCNK15 KCNK5 KCNMB3 KCNMB4 KCNQ2 KCNS3 KCTD11 KCTD15 KCTD19 KDELR3 KDM3A KDM5B KDM6B KDM7A KDM8 KIAA0040 KIAA0513 KIAA1755 KIAA1958 KIF13B KIF24 KLC3 KLF10 KLF15 KLF17 KLF2 KLF5 KLF6 KLF9 KLHL15 KLHL24 KLHL25 KLHL30 KLHL31 KLHL38 KLHL4 KLHL42 KREMEN2 KRIT1 KRT12 KRT15 KRT16 KRT17 KRT34 KRTAP1-5 KRTAP13-2 KRTAP21-2 KTI12 L3HYPDH L3MBTL3 LAMC2 LARP6 LARS2 LBHD1 LCA5 LCNL1 LDAF1 LDHD LDLR LEKR1 LGALS9 LGALS9B LGALS9C LGI3 LGSN LHX2 LHX5 LHX6 LIAT1 LILRB3 LIMK2 LINGO2 LMBR1L LMTK1 LMTK3 LOC400499 LONRF2 LOX LOXL2 LPCAT4 LRATD2 LRG1 LRIF1 LRP10 LRRC26 LRRC3 LRRC45 LRRC8A LRRC8C LRRC8E LRRCC1 LSAMP LTF LURAP1L LYPD3 LYSMD3 LYST LZTS3 MAB21L4 MAFB MAFF MALL MANEAL MANF MANSC1 MAP1A MAP1LC3B MAP1LC3B2 MAP2K3 MAP2K6 MAPK8IP1 MAPT MARCHF1 MARCHF2 MARK4 MAST1 MBD3 MBD6 MBLAC2 MBNL3 MC1R MCF2L MCIDAS MCL1 MCM9 MDFI MEAK7 MED26 MEIOB MEOX1 METAP1D METTL25 MEX3C MFSD2A MGAT2 MICAL2 MID2 MIDN MINDY2 MIS12 MISP3 MKNK2 MKRN2OS MLF1 MLXIPL MMD MMP11 MMP19 MMP24 MNMIP1 MOAP1 MORC3 MORN3 MOSPD1 MPZL2 MRM1 MRS2 MT1X MT2A MT4 MTARC1 MTCP1 MTG1 MTMR11 MUC12 MUC16 MUC3A MVK MXD1 MXI1 MYADM MYCL MYEF2 MYEOV MYH1 MYH14 MYH2 MYH4 MYL5 MYLK3 MYLK4 MYO18A MYOZ2 MYRF MYSM1 MYT1L MYZAP NAALAD2 NAB2 NALF1 NANP NAPEPLD NAT16 NATD1 NBPF10 NBPF4 NCEH1 NCKAP5 NCLN NCOA2 NDE1 NDRG1 NDRG4 NDST1 NDUFAF5 NDUFC2 NDUFV2 NECAB2 NEK10 NEK8 NES NETO1 NEURL1B NEXN NFATC1 NFATC2 NFE2 NFIL3 NFIX NFKBIE NFKBIZ NHLH1 NINJ2 NIPAL1 NIPAL2 NKAIN4 NKX2-1 NKX3-2 NLK NMI NNAT NOCT NOG NOL4L NOS1AP NOTCH3 NOVA2 NPC1L1 NPIPA9 NPY4R NPY4R2 NR1D1 NR2E3 NR4A1 NR4A2 NR6A1 NRBF2 NRIP3 NRXN3 NT5E NTNG2 NUTM2A NXPH3 NXPH4 NYAP2 OASL OCA2 ODAD3 OLFM2 OLFML1 OLFML2B OLR1 OMA1 OPN1SW OR51E2 ORAI3 ORC5 OSBPL2 OSR2 OTUD1 OTULINL OVGP1 OXCT2 P2RY2 P3H3 P4HA1 P4HA2 PABIR3 PADI3 PAG1 PAGR1 PAIP2B PALM PANK1 PANX2 PAPPA2 PAQR5 PARP12 PBRM1 PBXIP1 PCBD2 PCDH1 PCK1 PCP2 PCSK4 PCSK6 PDE3B PDE7B PDE9A PDIA5 PDK1 PDK3 PDP1 PDSS1 PDZD7 PELI1 PELI2 PER1 PER2 PEX5L PFAS PFKFB4 PGBD5 PGF PGK1 PGPEP1 PHACTR3 PHF1 PHF21A PHF21B PHLDA1 PHLDA2 PHLDB1 PHLDB3 PI4K2A PICALM PIEZO2 PIGA PIK3CD PIK3R1 PIM1 PIM2 PITPNC1 PIWIL2 PKD1L2 PKD2 PKP2 PLAC1 PLAG1 PLAUR PLCB2 PLCD1 PLCH2 PLCXD2 PLEK2 PLEKHA5 PLEKHA7 PLEKHG1 PLEKHG4B PLEKHG5 PLEKHO1 PLEKHO2 PLIN2 PLIN5 PLK2 PLK3 PLVAP PLXNB3 PLXNC1 PM20D2 PNLDC1 PNMA2 PNRC1 POFUT2 POFUT4 POGLUT1 POGLUT3 POLA2 POLR1A POLR3B PORCN POU2F2 PPARA PPARG PPFIA4 PPIP5K1 PPL PPM1J PPM1K PPP1R15A PPP1R18 PPP1R3B PPP1R3F PPP1R3G PPP2R2C PPP2R3A PPP2R5B PRDM16 PRELID2 PRH1 PRKAG2 PRKAR1B PRKCB PRKCD PRKD2 PROCR PROM2 PROX2 PRPH PRR36 PRR4 PRR5L PRRG3 PRSS22 PRSS51 PRTN3 PSAPL1 PSD3 PSG6 PSMA2 PSMB10 PSPH PTAFR PTCH2 PTGER4 PTGS2 PTP4A3 PTPRH PTPRN PTPRQ PTPRR PTX3 PYGL PYGM PZP QSOX1 RAB11FIP1 RAB11FIP4 RAB11FIP5 RAB36 RAB40A RAB43 RAB5A RAB8B RABGEF1 RAC2 RAET1E RALGDS RAPGEF2 RAPGEF3 RAPGEF4 RARRES2 RASD1 RASD2 RASGEF1A RASGRF2 RASGRP3 RASIP1 RASL11A RASSF4 RASSF5 RASSF9 RBKS RBL1 RBM12 RBM15 RBM24 RBM44 RBM45 RBP4 RCOR2 REEP1 REEP6 RELL1 RESF1 RFX2 RFXAP RGCC RGL2 RGS14 RGS2 RGS9 RHBDF1 RHCE RHOB RHOBTB1 RIBC2 RICTOR RIMKLA RIMS3 RIN1 RIOK3 RIPK4 RIT1 RLF RLIM RMDN2 RNASEH2A RND1 RND3 RNF103-CHMP3 RNF11 RNF122 RNF135 RNF146 RNF168 RNF170 RNF19B RNF207 RNF208 RNF223 RNF39 RNFT2 RORA RPS6KL1 RRAS RRP15 RSBN1 RSPH3 RUMY1 RUMY2 RUMY3 RWDD2A RXYLT1 RYBP RYR2 RYR3 S100A1 S100A14 S1PR1 S1PR3 SACK1A SACK1D SACK1F SAMD11 SAMD12 SAMD8 SAMD9L SAMHD1 SAMTOR SARDH SARM1 SASH1 SAT1 SAXO4 SBK2 SCAMP5 SCARA3 SCARA5 SCG2 SCLY SCN1B SCN4A SCN9A SCUBE1 SCUBE3 SDC4 SDCBP2 SDF2L1 SDR16C5 SEC14L2 SEC24A SEC24D SELPLG SEMA3A SEMA3C SEMA3F SEMA4B SEMA6A SEMA6B SEMA7A SEPTIN3 SERINC2 SERPINB5 SERPINE1 SERPINE2 SERTAD1 SERTAD2 SETD7 SFXN5 SGK1 SGPP2 SGSM1 SH2B3 SH2D1B SH2D3C SH2D4A SH3BGRL2 SH3BP2 SH3PXD2B SH3TC2 SHB SHC2 SHC3 SHFL SHOX2 SHPK SHROOM1 SIPA1L1 SIPA1L2 SIX4 SKIDA1 SLC11A1 SLC16A13 SLC16A14 SLC16A4 SLC16A9 SLC17A7 SLC1A1 SLC1A4 SLC22A2 SLC22A3 SLC22A31 SLC22A4 SLC22A5 SLC24A1 SLC25A13 SLC25A21 SLC25A37 SLC27A1 SLC27A2 SLC27A6 SLC29A2 SLC29A3 SLC29A4 SLC2A1 SLC2A3 SLC2A4 SLC2A6 SLC2A9 SLC30A3 SLC35E4 SLC39A1 SLC45A1 SLC45A3 SLC4A7 SLC5A10 SLC5A6 SLC6A12 SLC6A13 SLC6A18 SLC6A6 SLC6A8 SLC6A9 SLC7A11 SLC7A2 SLC7A8 SLCO1C1 SLCO3A1 SLCO4A1 SLF1 SLF2 SLIT1 SMAD6 SMAGP SMARCAD1 SMOX SMPDL3A SMTN SNX30 SNX33 SOAT1 SOCS1 SOCS2 SORBS1 SORBS2 SOX9 SP4 SP6 SPACDR SPAG4 SPECC1L SPEG SPINK5 SPINT1 SPNS2 SPOCD1 SPOCK2 SPRY2 SPRY4 SPTB SPTY2D1 SRCIN1 SREBF1 SRGAP3 SRM SRSF1 SSBP2 SSTR2 SSUH2 ST14 ST3GAL5 ST7 STAB1 STAC3 STAG1 STARD10 STARD4 STAT6 STC1 STK17B STK36 STMN3 STN1 STOML1 STOX1 STRADA STX11 STX1A SULF1 SULF2 SV2B SVEP1 SYNC SYNE3 SYNGR1 SYT17 SYT7 SYTL3 TADA2A TANC2 TANGO6 TAPBPL TARBP1 TAS1R3 TAS2R10 TBC1D10A TBC1D22B TBC1D8 TBC1D8B TBKBP1 TBX19 TCAF2 TCAP TCF4 TCP11L2 TECPR2 TENT5C TESC TESK2 TEX36 TFAP4 TFRC TGFB1 TGM2 THAP1 THAP2 THRA THSD7B THTPA TIGD1 TIGD5 TIPARP TIPE1 TIRAP TJP3 TLCD3B TLE2 TLE6 TLL1 TMBIM1 TMC4 TMC6 TMC8 TMCC3 TMEM119 TMEM121 TMEM151A TMEM156 TMEM158 TMEM175 TMEM177 TMEM255B TMEM263 TMEM39A TMEM45A TMEM52 TMEM52B TMEM62 TMEM81 TMEM88 TMEM8B TMEM92 TMTC1 TMTC2 TNFRSF10C TNFRSF10D TNFRSF11A TNFRSF14 TNFRSF1B TNFRSF25 TNFSF12 TNFSF14 TNFSF9 TNIP2 TNNT1 TOB2 TOGARAM2 TOMM40L TOPORS TOR4A TOX2 TP53AIP1 TP53BP1 TP53I11 TP53I3 TPBG TPPP TPST1 TPST2 TRIB1 TRIM14 TRIM38 TRIM62 TRIM66 TRIML2 TRMT9B TRPM3 TRPM7 TRPV2 TRPV3 TSC22D1 TSC22D2 TSEN2 TSPAN1 TSPAN10 TSPAN15 TSPAN18 TSPAN19 TSPYL2 TTC12 TTC39A TTC39B TTLL11 TTN TUBB4A TUBD1 TXNIP TYSND1 U2AF1 UBALD2 UBC UBE2D1 UBE2D4 UBE2H UBE2V1 UBR3 UBTD1 UBTF UBXN7 UCN2 UCP3 UFSP1 UGCG UHRF1 UNC119 UNC13A UNC5A UNC5B UNC5C UPK3B UPP1 USP13 USP27X USP35 USP6 UTP20 VAMP5 VAV3 VEGFC VEPH1 VPS33A VPS37D VSIG10 VSIR VWCE VWF WASF3 WDR45B WDR7 WEE1 WFDC1 WFDC3 WIPI1 WNK2 WNT11 WNT6 XBP1 XXYLT1 XYLB XYLT2 YOD1 YPEL2 YPEL3 YPEL4 YPEL5 ZBED2 ZBED3 ZBTB10 ZBTB12 ZBTB34 ZBTB43 ZC3H4 ZCCHC24 ZDHHC11B ZDHHC14 ZFAND2A ZFP36L1 ZFR2 ZFYVE1 ZFYVE28 ZMAT3 ZMYND10 ZMYND11 ZNF143 ZNF165 ZNF185 ZNF222 ZNF264 ZNF267 ZNF275 ZNF277 ZNF28 ZNF280A ZNF281 ZNF292 ZNF33B ZNF362 ZNF382 ZNF385A ZNF394 ZNF395 ZNF396 ZNF432 ZNF460 ZNF467 ZNF468 ZNF469 ZNF516 ZNF554 ZNF555 ZNF572 ZNF594 ZNF695 ZNF697 ZNF699 ZNF701 ZNF804A ZNF805 ZNF808 ZNF839 ZNF841 ZNF860 ZNG1F ZSCAN31 ZSCAN32 ZSWIM4
